Paper: PMC5853093
Source: Rummagene, which extracts columns of genes from supplementary tables. Genes are given as human symbols even where the study used another organism, and not in the table's order.

Column: 12967_2018_Article_1400.nxml--Genes
Caption: genes 22 were up-regulated by HPGF-C18 culture while 30 were up-regulated by FBS-culture (Table **4**)  qRT-PCR analysis of differentially expressed genesPDPNTNFSF10TLR5MMP1BMPR1BTP63CTSCINSIG1CTSKEGR2KLF8PLXDC1COMPIL16ROBO4TGFB3IL27RACHRDWNT7BMMP13TNFAIP6SMAD1SRGNTGFBIIL6HMOX1CD40LTBP1HOXA3ALDH1A3SMAD6STC2ID2MFGE8CCL26DKK1HAS2PTGS2ID4BMP6TGFB2KRT18IL1BSFRP1LEPRPGFSERPINE2HAS3SERPING1PTGESPTGISBEX2
Genes (52): ALDH1A3, BEX2, BMP6, BMPR1B, CCL26, CD40, CHRD, COMP, CTSC, CTSK, DKK1, EGR2, HAS2, HAS3, HMOX1, HOXA3, ID2, ID4, IL16, IL1B, IL27RA, IL6, INSIG1, KLF8, KRT18, LEPR, LTBP1, MFGE8, MMP1, MMP13, PDPN, PGF, PLXDC1, PTGES, PTGIS, PTGS2, ROBO4, SERPINE2, SERPING1, SFRP1, SMAD1, SMAD6, SRGN, STC2, TGFB2, TGFB3, TGFBI, TLR5, TNFAIP6, TNFSF10, TP63, WNT7B
